Paper: PMC6141354
Source: Rummagene, which extracts columns of genes from supplementary tables. Genes are given as human symbols even where the study used another organism, and not in the table's order.

Column: v1.xml-Table_2-Gene
Genes (10): ANTXR2, CD163, CTSZ, GRAP, ID3, KIF1B, MAL, PDK4, PLXDC2, STK3
